Source: Rummagene, which extracts columns of genes from supplementary tables. Genes are given as human symbols even where the study used another organism, and not in the table's order.

Genes (5): ARHGEF2, CXCR1, FGR, PTAFR, SRGN
Column: 12967_2024_Article_5019.nxml-Table_1-Gene

Genes (1505): A2M, A4GALT, ABCA6, ABCA9, ABCG5, ABLIM3, ACACB, ACAP1, ACKR1, ACRBP, ACSL5, ACSL6, ACSS1, ACSS3, ACTA1, ACTA2, ACTRT3, ACVRL1, ACY3, ADA, ADA2, ADAM18, ADAM19, ADAM33, ADAMTS6, ADAMTS9, ADCYAP1R1, ADD3, ADGRA2, ADGRB1, ADGRD1, ADGRE3, ADGRE5, ADGRF5, ADGRG3, ADGRL4, ADH6, ADPRH, ADPRHL1, AFF2, AFF3, AGPAT1, AGT, AGTR1, AICDA, AIF1, AKAP12, AKAP19, AKR1B1, AKT3, ALCAM, ALK, ALOX5, ALOX5AP, ALPG, AMDHD1, AMHR2, AMIGO2, AMPD1, AMZ1, ANGEL1, ANGPT2, ANGPTL1, ANHX, ANK2, ANKDD1A, ANKRD40CL, ANKRD44, ANKRD53, ANKS1B, ANKS4B, ANO5, ANPEP, ANTXR2, ANXA6, AOC1, AOC3, AP1S2, APBA2, APBB1IP, APOA1, APOBEC4, APOE, AQP1, AQP9, ARHGAP25, ARHGAP26, ARHGAP29, ARHGAP45, ARHGAP6, ARHGAP9, ARHGDIB, ARHGEF15, ARHGEF2, ARHGEF25, ARHGEF40, ARHGEF6, ARL2BP, ARL6IP5, ARMCX2, ARMH1, ARSJ, ARSL, ART5, ASIC1, ASMT, ATCAY, ATF6B, ATP8A1, ATP8B4, AVPR1A, B3GALT5, B4GALNT1, B4GALT5, BACE2, BAIAP3, BARX1, BATF2, BCAR3, BCL2, BCL2A1, BCL2L14, BCL6B, BEND4, BEND5, BEST1, BEX5, BFSP2, BHLHE22, BICC1, BIN2, BIRC3, BLM, BMF, BMP8A, BMP8B, BOD1L2, BRF1, BRINP3, BRSK1, C10orf53, C11orf21, C11orf42, C14orf39, C16orf54, C1GALT1C1, C1QC, C1QTNF1, C1QTNF2, C1S, C1orf115, C1orf162, C1orf54, C1orf94, C2, C20orf144, C20orf96, C22orf15, C2orf81, C3, C3orf49, C3orf70, C5AR1, C5orf58, C7, C9, CABS1, CACNA1C, CACNA2D4, CADPS2, CALHM1, CALHM2, CALHM5, CALHM6, CALY, CAMK4, CAND2, CARD8, CASP10, CATSPERB, CAVIN3, CAVIN4, CBFA2T3, CBLB, CBLN4, CBS, CBX6, CCBE1, CCDC102B, CCDC127, CCDC158, CCDC178, CCDC8, CCDC80, CCDC85A, CCDC88A, CCDC88B, CCL13, CCL18, CCL19, CCL22, CCL23, CCL4, CCL5, CCM2L, CCN2, CCN5, CCNP, CCR1, CCR10, CCR2, CCR5, CCR6, CCR7, CD14, CD160, CD19, CD1D, CD2, CD200, CD247, CD28, CD300A, CD300LB, CD300LF, CD33, CD34, CD37, CD3D, CD3E, CD4, CD48, CD53, CD6, CD63, CD84, CD93, CD96, CDH11, CDH18, CDH5, CDHR3, CDHR5, CDK14, CDO1, CDS2, CELA2B, CEMIP2, CEP41, CEP85L, CFAP107, CFAP221, CFAP57, CFAP95, CFB, CFC1B, CFH, CFI, CGAS, CHAT, CHDH, CHGB, CHI3L2, CHIT1, CHKA, CHN1, CHN2, CHPT1, CHRD, CHRNG, CHST1, CHST13, CHST14, CHST2, CHST7, CHSY3, CILP2, CKLF, CLC, CLDN10, CLDN5, CLEC11A, CLEC14A, CLEC1A, CLEC2D, CLEC4A, CLEC4E, CLGN, CLIC2, CLIP3, CLMP, CLSTN2, CMKLR1, CMTM2, CMTM3, CMTM5, CMTM7, CNGB1, CNKSR2, CNRIP1, CNTN2, CNTN4, CNTRL, COL14A1, COL15A1, COL23A1, COL26A1, COL4A2, COL6A3, COL6A6, COL9A3, COLEC12, CORO1A, CORO2B, COTL1, COX7A1, CPED1, CPLX1, CPQ, CPXCR1, CPXM2, CRACD, CRACR2A, CRACR2B, CREB3L1, CRELD2, CRHBP, CRHR2, CRISPLD2, CRTAM, CSF1R, CSF2RB, CSF3, CSF3R, CSGALNACT1, CSH1, CSRP1, CST1, CST7, CST8, CTLA4, CTSG, CTSS, CTSZ, CX3CR1, CXCL10, CXCL12, CXCL5, CXCL8, CXCL9, CXCR1, CXCR4, CXXC4, CXXC5, CXorf65, CYBB, CYBC1, CYFIP2, CYSLTR1, CYSTM1, CYTH4, CYTIP, CYYR1, DAAM2, DACT1, DACT3, DAGLA, DAP, DAPK1, DBH, DCC, DCLK1, DCN, DDIT3, DEFA5, DEFB125, DEFB126, DENND10, DENND1C, DENND2A, DENND3, DENND5A, DENND5B, DEPP1, DERL3, DHRS7, DHRS7C, DIPK2B, DIRAS3, DKK2, DLC1, DMXL2, DNAAF1, DNM1, DOCK2, DOCK4, DOCK5, DOK2, DOK5, DOK6, DOK7, DPEP1, DPT, DPYSL2, DPYSL3, DPYSL5, DRAM1, DRC5, DTX4, DUSP5, DYNC1I1, DYRK3, EAF2, EBF1, EBF3, ECM2, ECSCR, EDIL3, EDNRA, EEF1AKMT1, EFCAB5, EFHD1, EGFL6, EHD3, EID1, EID2B, ELAPOR1, ELMO1, ELOVL5, EMCN, EMID1, EMILIN2, EMP3, ENG, ENHO, ENPP2, ENPP3, ENPP4, ENPP5, ENTPD1, ENTPD6, EOMES, EPB41L2, EPDR1, EPHA3, EPX, ERG, ERLEC1, ERMN, ESAM, ESR1, ETFBKMT, ETS1, ETV1, EVI2A, EVI2B, EXOC6, EYA4, F13A1, F5, FABP3, FABP4, FAM107B, FAM111A, FAM124B, FAM171A1, FAM228B, FAM78A, FAM81B, FAM9C, FAR2, FARP1, FAT4, FATE1, FBLN5, FBXL7, FBXO16, FCER1G, FCGR2A, FCGR2B, FCGR2C, FCGR3B, FCMR, FCN1, FCRL2, FCRLA, FERMT2, FERMT3, FEZ1, FEZF2, FFAR2, FGF17, FGF2, FGF21, FGF7, FGFBP2, FGL2, FGR, FHL1, FICD, FILIP1, FILIP1L, FKBP10, FKBP11, FLI1, FMNL1, FN1, FNDC4, FOLR2, FOXA1, FOXA3, FOXC1, FOXF1, FOXF2, FOXL1, FOXS1, FPR1, FPR2, FPR3, FRAS1, FREM3, FRZB, FSCN2, FSTL1, FTL, FUT4, FUT8, FXYD1, FXYD6, FYB1, FYN, FZD2, FZD4, G6PC3, GABBR2, GABRD, GABRP, GAD1, GALNT15, GAREM2, GASK1B, GATA2, GATA6, GBP5, GCA, GDF10, GDF3, GDPD5, GFRA2, GGT5, GH2, GHRHR, GIMAP1, GIMAP2, GIMAP4, GIMAP6, GIMAP7, GIMAP8, GJA4, GJA5, GJA8, GJC1, GLDC, GLIPR2, GLRB, GLT8D2, GMFG, GMNC, GNA14, GNG11, GNG2, GNG7, GNLY, GOLM1, GOSR2, GPC4, GPC6, GPM6B, GPR132, GPR176, GPR183, GPR34, GPR61, GPR65, GPR83, GPR85, GPRC5B, GPRIN3, GPSM3, GRAMD1B, GRID1, GRIP2, GSAP, GSDME, GSX1, GTPBP10, GTSF1L, GUCY1A1, GUCY1B1, GYPC, GZMA, GZMK, H3C11, H4C8, HABP4, HAPLN3, HBD, HCAR1, HCK, HCLS1, HCRTR1, HCST, HDAC8, HDAC9, HDC, HDX, HEG1, HENMT1, HERPUD1, HEXD, HEY1, HEY2, HEYL, HGF, HHEX, HIC1, HLA-C, HLA-DMB, HLA-DPA1, HLA-DPB1, HLA-DRA, HMCN1, HOXA4, HOXA6, HOXB4, HOXB7, HOXD1, HOXD8, HPCAL1, HPGDS, HRC, HRCT1, HS3ST4, HSD11B1, HSD17B11, HSH2D, HTR1D, HUS1B, HVCN1, HYAL4, HYOU1, ICA1L, ICAM2, ICAM3, IDO1, IDO2, IFFO1, IFITM1, IFITM2, IFITM3, IFNA17, IGDCC4, IGFALS, IGFBP4, IGFBP7, IGH, IGSF6, IKZF1, IL10RA, IL11RA, IL13, IL15, IL16, IL18BP, IL18RAP, IL1B, IL21R, IL2RA, IL2RB, IL2RG, IL32, IL33, IL33R, IL6ST, IL7R, INMT, INPP4A, INPP4B, INPP5D, IQCF5, IQGAP2, IQSEC2, IRAG1, IRAG2, IRAK3, IRF4, IRF8, ISG20, ISLR, ISLR2, ISYNA1, ITGA1, ITGA10, ITGA4, ITGA7, ITGA8, ITGAL, ITGAM, ITGB2, ITIH2, ITIH5, ITK, ITM2C, ITPKB, ITPRIPL2, JAKMIP1, JAM2, JAM3, JAML, JCAD, JCHAIN, KANK2, KCNA10, KCNA2, KCNA5, KCNA7, KCNAB2, KCNC1, KCNC2, KCND1, KCNE3, KCNE4, KCNG2, KCNIP3, KCNJ8, KCNK17, KCNK9, KCNMA1, KCNMB1, KCNMB3, KCNQ1, KCNT2, KCNU1, KCNV1, KCTD12, KDELR3, KDM4D, KDR, KIAA0040, KIAA1614, KIF21B, KIR2DL2, KIR2DL4, KIR2DS1, KISS1R, KIT, KITLG, KLF12, KLHL6, KLRB1, KLRD1, KLRF1, KMO, KRT86, KRTAP9-9, KRTCAP2, LAIR1, LAIR2, LAMA2, LAMA4, LAMC1, LAMC3, LAPTM5, LAT2, LAX1, LAYN, LBH, LCK, LCP1, LCP2, LDB2, LDLRAD4, LENEP, LGALS1, LGI4, LHFPL6, LHX6, LHX8, LIF, LILRA2, LILRA3, LILRB2, LILRB3, LIMD2, LIN7A, LINGO1, LIX1L, LMCD1, LMO2, LMTK1, LMX1B, LNP1, LOC100288966, LOXL2, LOXL3, LPAR1, LPIN2, LPL, LPXN, LRMDA, LRP2BP, LRRC10B, LRRC17, LRRN1, LRRN3, LRRN4, LRTM2, LRTOMT, LSAMP, LST1, LTA, LTBP2, LTF, LURAP1, LY86, LYN, LYPD8, LYVE1, LYZ, LZTS1, MAGEH1, MAGEL2, MAJIN, MAN2A1, MAP1A, MAP1B, MAP1LC3C, MAP3K5, MAP4K1, MAPK11, MC1R, MCEMP1, MDK, MEF2C, MEI1, MEP1A, MERTK, MEST, METRN, METTL6, MFAP4, MFNG, MGAM, MGAM2, MGAT4A, MGP, MICU3, MITF, MLKL, MLLT11, MME, MMP16, MMP19, MMP2, MMP21, MMP25, MMP7, MMP9, MNDA, MORC1, MOXD1, MPDZ, MPEG1, MRAS, MRGPRF, MROH8, MS4A1, MS4A12, MSC, MSRB3, MSX1, MTARC1, MTHFD1L, MTTP, MUC12, MUC16, MUC5AC, MXRA5, MXRA8, MYCT1, MYDGF, MYH13, MYL4, MYL9, MYO16, MYO1F, MYO1G, MYOM1, MYRIP, NAALADL1, NACAD, NALCN, NAV3, NCF2, NCKAP1L, NCOR2, NCR1, NCR3, NDNF, NDP, NDST3, NDUFAF3, NECTIN3, NEDD9, NEK6, NES, NEU3, NEXN, NFATC2, NFE2, NFKBID, NHSL2, NID2, NINL, NIPSNAP3B, NKX2-1, NKX6-2, NLRC3, NLRC4, NLRP5, NOL4L, NOSTRIN, NOTCH4, NOVA1, NPFF, NPL, NPM2, NR1H3, NR2F2, NR5A2, NRGN, NRN1, NRROS, NRXN2, NT5DC4, NTM, NTN1, NTN4, NTNG2, NTRK1, NUAK1, NUCB2, NUP210, NXPH2, NXPH3, OAF, OAZ3, ODF1, OGN, OLFM1, OLFML1, OLFML3, OLIG1, OPRK1, OR10J1, OR1J2, OR2J3, OR51B6, OR51E2, OR5J2, OR7A5, OR7C2, OR7D2, OSBPL7, OSM, OSR2, OVOL3, P2RX2, P2RY13, P2RY6, P2RY8, P3H4, PALD1, PANX3, PARM1, PARP11, PARP4, PARVB, PARVG, PBXIP1, PCDH12, PCDH17, PCDHB7, PCDHGA10, PCDHGB5, PCDHGC4, PCOLCE2, PDCD1, PDE10A, PDE3A, PDE4A, PDE4D, PDE4DIP, PDE5A, PDE7B, PDGFD, PDGFRA, PDGFRB, PDGFRL, PDK4, PDLIM3, PDPN, PEAR1, PECAM1, PELI2, PEX39, PFKFB3, PGGHG, PGLYRP2, PGPEP1, PHC1, PHC2, PHEX, PHLDA1, PHLDB2, PHPT1, PHYKPL, PIGQ, PIK3AP1, PIK3CG, PIK3R5, PILRA, PIM2, PIP4K2A, PIP5K1B, PIRT, PKIG, PKN1, PLA2G2D, PLAAT3, PLAAT4, PLAAT5, PLAU, PLCB4, PLCE1, PLCL1, PLCL2, PLEK, PLEKHA6, PLEKHF1, PLEKHG7, PLEKHO1, PLEKHO2, PLPP1, PLPP3, PLPP5, PLSCR1, PLXDC1, PLXNA4, PLXNC1, PLXND1, PMCH, PMP22, PNMA2, PNMA6A, PNMA8A, PNPLA5, PODN, POM121L2, POPDC3, POU2F2, POU3F4, PPCDC, PPM1M, PPP1R14A, PPP1R16B, PPP1R1A, PPP1R3B, PPP3CC, PPP4R3C, PRAM1, PRB1, PRDM14, PRELP, PREX1, PRF1, PRKACB, PRKAR2B, PRKCB, PRKD1, PRKG1, PRND, PROCA1, PROK2, PROKR2, PRPH2, PRR5L, PRRG3, PRRT2, PRSS21, PRSS50, PRX, PSD2, PSTPIP1, PTAFR, PTGDR, PTGDS, PTGFR, PTGIR, PTGIS, PTH2R, PTPN22, PTPN7, PTPRB, PTPRC, PTPRCAP, PTPRD, PTPRG, PTPRH, PTPRN2, PTX3, PXDN, QPCTL, QPRT, RAB20, RAB27A, RAB30, RAB39B, RAB3A, RAB40A, RAB4B, RAB8B, RAC2, RAI2, RAMP3, RARRES2, RASA3, RASAL3, RASGRF2, RASGRP2, RASIP1, RASL10B, RASL12, RASSF2, RASSF4, RASSF8, RBMS3, RBMXL2, RBPMS, RCAN2, RCSD1, RCVRN, RECK, REM1, REM2, REN, RERG, RFLNB, RFTN2, RGCC, RGS1, RGS2, RGS5, RHOF, RHOJ, RHOU, RILPL2, RIPOR2, RNASE1, RNF112, RNF130, RNF150, RNF175, RNF5, RPE65, RPGRIP1, RPL36A, RPS6KL1, RRAD, RSPH4A, RSPH9, RSPO1, RTN1, RUBCNL, RUNDC3B, RUNX1T1, RWDD2A, RXRG, S100A1, S100G, S1PR3, SAMD3, SAMD4A, SAMD9L, SAMHD1, SAMSN1, SASH3, SCAMP5, SCARA5, SCG2, SCML4, SDC2, SDF2L1, SDK2, SEC62, SEL1L3, SELENOM, SELL, SELP, SELPLG, SEMA3G, SEMA6B, SEPTIN1, SEPTIN3, SEPTIN4, SEPTIN6, SEPTIN9, SERPINA1, SERPINA4, SERPINF1, SERPING1, SESTD1, SFMBT2, SFRP2, SFXN2, SGCE, SGTB, SH2B3, SH2D1A, SH2D1B, SH2D2A, SH2D3C, SH3BP5, SH3KBP1, SHANK3, SHE, SHFL, SHISA2, SHISA3, SHROOM4, SI, SIDT1, SIGIRR, SIRPB2, SIRPG, SIX1, SIX2, SIX4, SKAP1, SLA, SLA2, SLAMF1, SLAMF8, SLC12A3, SLC16A4, SLC18A2, SLC22A14, SLC23A2, SLC25A29, SLC2A2, SLC34A2, SLC39A8, SLC44A4, SLC45A3, SLC46A3, SLC47A1, SLC49A3, SLC4A4, SLC6A13, SLC7A7, SLC9A2, SLCO1C1, SLCO2B1, SLCO4C1, SLFN11, SLIT3, SMARCD3, SMC1B, SMCO4, SMG9, SMIM22, SMTNL2, SNED1, SNX10, SNX20, SOBP, SOD3, SOX18, SP110, SP140, SP140L, SPAG4, SPARCL1, SPATA1, SPIB, SPMIP3, SPNS3, SPOCK2, SPON1, SPRY4, SPTBN5, SRGN, SRL, SRPX, SRPX2, SSPN, ST3GAL1, ST3GAL4, ST3GAL5, ST6GAL1, ST6GALNAC3, ST6GALNAC5, ST8SIA2, STAC, STAMBPL1, STAP1, STARD13, STARD3NL, STARD6, STAT4, STATH, STC2, STK32A, STOM, STPG2, STPG4, STRA6, STUM, SUOX, SVEP1, SVOPL, SYCN, SYN1, SYNE1, SYNGR3, SYNPO, SYT15, SYTL2, SYTL3, TACR2, TAF3, TAGAP, TAGLN, TAL1, TAMALIN, TAPBPL, TBATA, TBC1D1, TBC1D10C, TBX2, TBX21, TCEAL7, TCF7L2, TCL1A, TECTB, TEK, TEKT1, TESC, TEX55, TFEC, TFF1, TFPI, TGFB1I1, TGM2, TGOLN2, THEMIS, THEMIS2, THPO, THSD4, THSD7A, TIE1, TIGIT, TIMP1, TIMP2, TIMP3, TIMP4, TINAGL1, TIPE2, TLE6, TLL2, TLR10, TLR2, TLR4, TLR8, TM4SF18, TM6SF1, TMCO5A, TMEM119, TMEM140, TMEM145, TMEM150C, TMEM176A, TMEM198, TMEM200A, TMEM200C, TMEM201, TMEM204, TMEM229B, TMEM230, TMEM266, TMEM270, TMEM273, TMEM47, TMEM71, TMIE, TNFAIP6, TNFRSF17, TNFRSF1B, TNFSF11, TNFSF13B, TNFSF15, TNIP3, TNS2, TNS3, TOR4A, TOX2, TPM1, TRAF3IP3, TRAF5, TRAT1, TREH, TREM1, TRIM27, TRPM8, TRPV2, TSPAN1, TSPAN11, TSPAN12, TSPAN33, TSPYL2, TSPYL5, TSSK3, TTC23L, TTC28, TTC7B, TTLL2, TUB, TWIST1, TXNIP, TZMP1, UBASH3A, UCHL1, UCN, UCP2, UNC13C, UNC5C, USP51, UTS2, VAMP1, VASH1, VAV1, VCAM1, VCAN, VCF1, VIM, VNN2, VOPP1, VPREB3, VPS13C, VWDE, VWF, WARS1, WAS, WDFY4, WIPF1, WNT11, WNT2, WNT5B, XPNPEP2, YPEL1, ZAR1, ZBED2, ZBP1, ZBTB10, ZBTB12, ZBTB20, ZC3H12B, ZCCHC18, ZCCHC24, ZDHHC2, ZEB1, ZEB2, ZFYVE27, ZHX2, ZIK1, ZMAT1, ZMAT4, ZNF10, ZNF211, ZNF22, ZNF239, ZNF275, ZNF28, ZNF281, ZNF337, ZNF347, ZNF423, ZNF469, ZNF474, ZNF491, ZNF497, ZNF521, ZNFX1, ZSCAN4, ZSWIM4
Column: 12967_2024_5019_MOESM4_ESM.xlsx-GSE23586-Gene

Genes (758): AAGAB, ABCC1, ABCE1, ABHD13, ABHD16A, ABL2, ACER2, ACKR3, ACP4, ACR, ACSL4, ACTR1A, ADAM17, ADAMTS1, ADAMTS4, ADAMTS9, ADAP2, ADM, ADORA2B, ADRM1, AEN, AGPAT4, AJAP1, AKIRIN1, AKIRIN2, AKR1B10, ALAS1, AMD1, ANKRD22, ANKRD46, ANXA7, AP1S3, AREG, ARHGEF2, ARIH2, ARL5B, ATG101, ATG3, ATG4A, ATOSB, ATP13A2, ATP13A3, ATP2B1, ATP6V0A2, ATP6V0B, ATP6V1C1, AVPI1, B3GNT5, B4GALNT3, B4GALT1, BAK1, BAZ1A, BCAR1, BCL3, BCL7B, BDKRB1, BDKRB2, BHLHE40, BLOC1S2, BMAL1, BMP2K, BNC1, BOP1, BPGM, BPNT2, BRIX1, BYSL, BZW1, C1orf52, C1orf74, C2CD2L, C2orf69, C5AR1, C5orf22, CAB39, CAPZA2, CARD19, CBR3, CBX4, CCDC51, CCDC71L, CCDC86, CCL4, CCN2, CCNQ, CCRL2, CCSAP, CCT2, CD274, CD58, CDC42EP2, CDH19, CDK17, CDK7, CDKN1A, CDV3, CEBPB, CEBPD, CEBPG, CEMIP, CEMIP2, CGAS, CHAC2, CHD1, CHI3L1, CHMP1B, CHORDC1, CHST2, CHUK, CISD2, CLCF1, CLIP1, CLMN, CMC2, COA7, COQ10B, CORO1C, COX17, COX6C, CREB5, CRIP1, CRIP2, CRK, CRY1, CSF2, CSF3, CSRNP1, CTPS1, CXCL16, CXCL2, CXCL8, CXCR1, CYCS, CYP51A1, CYRIA, CYRIB, DCAF13, DCUN1D5, DDX18, DDX21, DDX28, DDX3X, DEFB1, DENND4A, DESI1, DESI2, DIAPH1, DNAJA1, DNAJB11, DNAJB4, DNAJB6, DNAJB9, DNAJC7, DNTTIP2, DOHH, DOK3, DPH2, DPH3, DRAP1, DUSP1, DUSP16, DUSP5, DUSP6, DUSP7, DUX4, DYRK3, E2F3, E2F4, E2F5, E2F6, EAF1, EEF2KMT, EFHD2, EFNB1, EFR3B, EHD1, EHD4, EIF1B, EIF2B2, EIF2S1, EIF2S2, EIF5A, EIF5A2, ELF4, ELL, ELOA, ELOF1, EMC3, EMC6, EMC7, ENTPD7, EPGN, EPOP, EPPK1, EREG, ERF, ERI1, ERICH5, ERRFI1, ETS2, EVA1C, EVI5, EXOC6, FAM107B, FAM241A, FAM8A1, FAS, FBLIM1, FBXO2, FBXO33, FCRLB, FEM1C, FGD4, FGFBP1, FGR, FHL2, FILIP1L, FJX1, FOSL1, FOXF1, FOXP4, FSCN1, FYTTD1, G0S2, G3BP2, GALNT6, GCH1, GJB4, GLA, GLRX2, GLS, GNL2, GNL3, GNPNAT1, GOLT1B, GPAT3, GPATCH2, GREM1, GRK2, GRK5, GRPEL1, GRWD1, GSPT1, GTF2B, GTF2F2, GTPBP4, H2BC12, HBEGF, HDIP1, HEXIM1, HIVEP2, HMGCR, HMOX2, HOMER1, HORMAD1, HPCAL1, HPSE, HRH1, HS3ST3A1, HSBP1, HSPA13, HSPA4L, HSPA5, HSPB8, HSPH1, HVCN1, HYCC1, HYCC2, ID1, ID3, IER3, IFNLR1, IGLON5, IGSF8, IL12A, IL1A, IL1B, IL1RAP, IL20, IL6, IL6R, INPP1, INSIG1, IRF2BP2, ISL1, ISM1, ITPRID2, ITPRIP, IVL, JAGN1, JHY, JMJD6, JUND, KBTBD8, KCNK1, KCNK6, KCTD10, KCTD11, KDM6B, KDM7A, KGD4, KIAA0040, KIAA1958, KIF13B, KIF3A, KIF5B, KLF10, KLF11, KLF13, KLF16, KLHL21, KLK5, KPNA1, KRT17, KRT6B, KRT75, KRTAP5-2, LAMTOR5, LARP4, LBR, LDLR, LEFTY2, LHX4, LIG4, LIPG, LITAF, LRP8, LRRC42, LRRC59, LRRC8A, LRRFIP2, LSM1, LSM10, LSP1, LTN1, LTV1, LYSMD2, MAFB, MAFF, MAFK, MAK, MAK16, MAML2, MAN1A1, MAP2K4, MAP3K11, MAP7D1, MAPK1IP1L, MAPK6, MAPKAPK2, MAPRE1, MAPRE3, MARCHF3, MARK3, MARS2, MBD1, MBNL2, MCAM, MCFD2, MCL1, MCU, MED27, MEDAG, MEF2D, MEOX1, MET, METTL1, MFGE8, MFSD12, MICAL2, MICALL2, MIDN, MIEF1, MINAR1, MIS12, MLF1, MNT, MOCS3, MON1A, MORF4L2, MORN2, MPV17L2, MRPL17, MRTO4, MSC, MTDH, MTHFD2, MTHFD2L, MTM1, MTMR6, MTRR, MUL1, MYADM, MYC, MYEF2, MYO1B, MYO5A, NAA15, NAA25, NAPG, NDEL1, NDFIP2, NDUFAB1, NDUFAF4, NEDD1, NEK7, NETO2, NFATC1, NFATC2, NFIL3, NFKBIB, NGDN, NINJ1, NIP7, NIPA1, NIPA2, NIPAL4, NNMT, NOCT, NOD2, NOL6, NOLC1, NOP10, NOP2, NPLOC4, NR4A1, NR4A2, NR4A3, NRARP, NRBF2, NRG1, NRIP1, NRP2, NSUN2, NSUN5, NT5DC3, NUAK2, NUDCD1, NUP153, NUP58, OCIAD2, ODC1, OGDH, OGFR, OLR1, OPN1SW, OR4C15, OSBPL11, OSGIN2, OSTM1, OTUD4, OTUD6B, OXNAD1, OXSR1, PAFAH1B2, PALMD, PANX1, PAQR3, PARS2, PATE1, PCGF5, PDCD2L, PDE12, PDE4B, PDE6H, PDGFA, PDLIM1, PDLIM3, PDLIM5, PDP1, PDSS1, PDXP, PFDN2, PFKFB3, PFKP, PGGT1B, PHF5A, PHLDA2, PI4K2B, PIGA, PIGW, PIM3, PIP5K1A, PISD, PLAUR, PLEKHA3, PLEKHB2, PLEKHG1, PLK3, PLOD2, PNO1, PNP, PNPLA8, PNPT1, POLR1B, POLR2J, POLR3B, POLR3F, POLR3G, PPIF, PPM1K, PPP1R14C, PPP1R15B, PPP2R5B, PPP4R1, PPP6R1, PPRC1, PPTC7, PRAG1, PRELID1, PRKCD, PRMT2IP, PRNP, PRPF4, PRR7, PRXL2A, PRXL2C, PSMA3, PSMA5, PSMB2, PSMD11, PSMD7, PSME4, PTAFR, PTGS2, PTP4A1, PTPN1, PTPN2, PTPRE, PTRH2, PUS3, PXDC1, PYROXD1, QSOX2, QTRT2, R3HDM4, RAB21, RAB32, RABGEF1, RALGDS, RARA, RARRES1, RASSF10, RASSF5, RB1, RBM11, RBM38, RBMS1, RCAN1, RCOR1, RELA, RELL1, RELT, RFK, RFLNB, RFTN1, RFX2, RFX3, RGS16, RGS2, RHEB, RHOD, RHOF, RIMS2, RINT1, RIOK1, RIPK2, RMC1, RNF122, RNF126, RNF19A, RNF222, RNF4, RP2, RPGR, RPL22L1, RRAD, RRP15, RRP1B, RRP36, RRP7A, RRS1, RTCB, RUBCN, RUVBL1, SAMD8, SAP30BP, SCARF1, SDC4, SDE2, SEC23B, SELE, SELENOI, SELENOK, SELENOM, SERPINB5, SERPINB9, SERPINE1, SERTAD3, SFN, SGMS2, SH2B2, SHB, SIGLEC16, SIK3, SINHCAF, SKIL, SLC10A6, SLC15A4, SLC16A1, SLC19A2, SLC20A1, SLC20A2, SLC22A4, SLC25A19, SLC25A32, SLC25A33, SLC2A1, SLC2A14, SLC2A3, SLC2A6, SLC30A7, SLC35F2, SLC36A4, SLC37A3, SLC38A1, SLC3A2, SLC4A7, SLC66A2, SLC71A1, SMAD7, SMOX, SNAI1, SNAPC2, SNN, SNRK, SNRPF, SNX25, SOCS1, SOCS3, SPATA17, SPATS2L, SPIN4, SPRING1, SPRY4, SPSB1, SRGN, SRM, SRP19, SRXN1, SSBP4, SSH1, ST3GAL5, STAM, STC1, STIP1, STK17A, STK26, STK40, STPG1, STRN3, STX11, STX3, SYNJ2, TAAR6, TAF11, TAF13, TAF5L, TARS1, TCIM, TDP2, TERF2IP, TES, TGFBR1, TGFBR2, TIGAR, TIMM17A, TIPARP, TLNRD1, TMED5, TMEM102, TMEM217, TNFAIP1, TNFAIP3, TNFRSF10A, TNFRSF10B, TNFRSF12A, TOMM40, TOR1A, TOR1AIP1, TP53RK, TPPP, TPPP3, TRAF3, TRIB1, TRIM47, TRMT10C, TRMT6, TSC22D2, TSLIG3A, TSPAN2, TTC7A, TUBA1C, TUBA4A, TUBA4B, TUBB2A, TUBB4B, TUBB6, TUSC1, TUSC2, TXN, TXNDC11, UAP1, UBASH3B, UBE2D2, UBE2J1, UBE2W, UCHL3, UEVLD, UGCG, URB2, USP12, USP14, USP15, USP2, USP32, USP38, USP42, UTP15, UTP18, VASP, VEGFA, VSIR, WDR43, XPNPEP1, YARS1, YPEL5, YRDC, YTHDF1, YWHAG, YWHAH, ZBTB2, ZBTB21, ZBTB43, ZBTB49, ZDHHC18, ZFAND2A, ZNF165, ZNF215, ZNF296, ZNF331, ZNF410, ZNF487, ZNF562, ZNF584, ZPR1, ZSWIM6, ZYX
Column: 12967_2024_5019_MOESM4_ESM.xlsx-GSE33774-Gene

Genes (917): AANAT, ABAT, ABCA1, ABCC3, ABCC9, ABHD1, ABHD14B, ACADS, ACADVL, ACBD4, ACOX1, ACOXL, ACP2, ACP6, ACSM4, ACSM5, ACTR2, ADAM10, ADAM17, ADAM19, ADD3, ADORA2A, ADPGK, AGR2, AIFM1, AIG1, AK3, AKAP19, AKIRIN1, AKR7L, ALAS1, ALDH18A1, ALDH3B1, ALDH5A1, ALG2, ALG9, ALOX5AP, AMPD1, AMTN, ANGPT2, ANKDD1A, ANKHD1, ANKRD24, ANKRD28, ANKRD45, ANKRD55, ANKRD62, AP1G1, AP3B2, APOBEC3F, AQP9, ARF4, ARFGAP3, ARHGAP15, ARHGAP9, ARHGDIB, ARHGEF2, ARMCX3, ARRB1, ARRB2, ASCL1, ASGR1, ASIP, ASPH, ASRGL1, ASTN2, ATF7IP2, ATP13A1, ATP13A3, ATP1A1, ATP6AP2, ATP6V0A4, ATP6V0C, ATP6V1A, ATP6V1H, ATRN, AZIN1, B3GALT5, B3GNT2, B3GNT5, B3GNT6, B4GALT4, B4GALT5, B4GALT7, BCAP29, BCAR1, BCL2, BEND7, BEX5, BFSP2, BHLHA15, BIN2, BMF, BMP6, BMX, BST1, BTN2A2, C16orf54, C19orf38, C20orf202, C2CD2, C7, CALB2, CAPN11, CARD9, CARNS1, CASP10, CASP5, CASP9, CBLB, CCDC125, CCDC160, CCDC57, CCDC69, CCDC7, CCND2, CCNK, CCPG1, CCRL2, CD14, CD27, CD300A, CD300LF, CD38, CD46, CD79A, CDC50A, CDH17, CDS2, CDX1, CECR2, CELF1, CENPV, CES1, CFB, CFI, CHI3L1, CHID1, CHKA, CHPF2, CHRDL2, CHST4, CHST6, CIRBP, CIROZ, CLEC4C, CLEC4D, CLINT1, CLTC, CMTM2, CMTM6, CMTM8, CNDP2, CNOT4, COBLL1, COG2, COG5, COPA, COPB2, COQ4, CORO7, CPD, CPEB4, CPNE5, CPPED1, CPT1A, CR1, CR2, CREB3L2, CREM, CRYBA4, CRYBB1, CRYL1, CSF3R, CSTF2, CTBS, CTH, CTRC, CTRL, CTSB, CTSC, CTSD, CXCL5, CXCR1, CYB561D2, CYBA, CYP17A1, CYP1B1, CYP24A1, CYP27B1, CYP46A1, CYSLTR1, CYTIP, DAP, DAP3, DAZAP2, DBF4, DDHD1, DDO, DDOST, DECR1, DEF8, DENND3, DENND5B, DERL1, DERL3, DHX36, DIO2, DIS3, DLAT, DLGAP3, DNAJB9, DNAJC1, DNAJC3, DOK3, DPEP1, DPP10, DTNA, DTNB, E2F3, E2F5, EAF2, EDEM1, EDEM3, EFTUD2, EID2B, EIF2AK3, EIF5B, ELOVL3, ELOVL5, EMB, ENPP4, ENPP6, ENTPD7, EPB41L4A, EPHX1, EPS15, EPS8, EPYC, ERGIC3, ERLEC1, ERMN, ERMP1, ERN1, ERP44, ERV3-1, ESM1, ETV6, EVI2B, EVL, EXOC6, EYA2, F11R, F5, FA2H, FAF2, FAM107A, FAM110B, FAM117A, FAM131B, FAM171A1, FAM3C, FAM3D, FAR2, FBXL12, FBXO16, FBXO41, FBXW8, FCAR, FCGR2A, FCGR2B, FCGR3B, FCHSD2, FCRL5, FCRLB, FDX1, FECH, FFAR2, FGR, FHIT, FILIP1L, FKBP11, FKBP14, FKBP1A, FLT1, FMO1, FN3K, FNDC3A, FNDC5, FOXA1, FOXA3, FOXG1, FOXP3, FPR1, FPR2, FRK, FUCA2, FUT8, G3BP2, GABARAPL1, GALC, GALNT14, GANAB, GBA3, GBF1, GCA, GCH1, GCHFR, GCLM, GCNT3, GFI1, GFPT1, GGCX, GIPR, GLA, GLCCI1, GLG1, GLRB, GLT1D1, GNA14, GNE, GNG7, GNS, GOLGA5, GOLGA8B, GOLPH3L, GPLD1, GPR162, GPR55, GPR78, GPR85, GRIN3A, GRINA, GSDMB, GSTT1, GTF2A2, GUSB, GYG1, GYPE, HAS3, HBD, HDAC9, HENMT1, HERPUD1, HLCS, HM13, HNRNPA0, HNRNPD, HNRNPU, HOXA1, HOXB4, HOXB7, HPCAL4, HPD, HPS5, HRH2, HS2ST1, HSCB, HSD17B2, HSD17B4, HSH2D, HSP90B1, HSPA13, HSPA4, HSPA5, HUS1, HYOU1, ICA1, ICAM3, IFITM2, IFNAR1, IFNAR2, IGFALS, IGLL5, IL10RB, IL12A, IL17F, IL19, IL1A, IL1B, IL26, IL2RA, IL6R, ILDR1, IMPA1, INPP1, INPP4A, INSR, IQSEC1, IRF4, ISLR2, IST1, ITFG1, ITGAX, ITIH1, ITIH3, ITM2C, JSRP1, KBTBD8, KCNA3, KCND2, KCNH2, KCNJ11, KCNQ1, KDELR1, KDELR2, KIF19, KIF21B, KLHL15, KLHL6, KPNA4, KRT7, LARP1B, LARP4, LAX1, LBR, LEF1, LGALS12, LILRA1, LILRA2, LILRA3, LILRA5, LILRB1, LIPA, LIPH, LITAF, LIX1, LMAN1, LMAN1L, LMBR1L, LMBRD1, LOXL4, LPL, LRG1, LRIF1, LSM12, LTA4H, LTF, LYN, MAN2A1, MAN2A2, MAN2B2, MANEA, MANF, MANSC1, MAP2K1, MAP3K5, MARCKS, MBD4, MC4R, MCF2L2, MCL1, MDM2, MED26, MEFV, MEI1, MERTK, MGAM, MGAT2, MGAT3, MGAT4A, MIOX, MISO1, MIXL1, MKNK1, MME, MMP25, MNDA, MOCS1, MOGS, MPZL1, MSRA, MTMR8, MUC1, MUC20, MUC22, MUC3A, MUC4, MYF6, MYO1F, MYRIP, MZB1, NAAA, NAGLU, NANS, NAP1L5, NAV2, NBN, NCEH1, NCF1, NCF2, NCF4, NCOA3, NDRG2, NEDD4L, NEDD9, NF1, NFASC, NFE2, NFE2L3, NHLRC3, NHSL2, NIPA2, NIPSNAP3B, NLRP12, NLRP3, NLRP6, NOLC1, NOMO2, NPAS3, NPEPPS, NPL, NPM2, NSF, NUCB2, NUDT4, NUFIP2, NUP210, NUP214, NUP50, NUP98, NWD1, OCEL1, OGDHL, OGFOD1, OMG, ORMDL3, OS9, OSM, OSTM1, OVOL3, P2RX1, P2RY6, PADI4, PAPPA, PAPSS1, PARD6B, PARM1, PARP1, PAX9, PCCA, PCDHB16, PCP4L1, PDE4C, PDE4D, PDE9A, PDGFD, PDHX, PDIA4, PDIA5, PDK1, PDP1, PDXDC1, PELI2, PEX14, PGCKA1, PGD, PGM1, PGPEP1, PHF1, PHOSPHO1, PIGG, PIGP, PIGX, PILRA, PIM2, PIP4K2C, PKD1L1, PKIA, PKP2, PLA2G15, PLAA, PLAC8, PLCG2, PLEKHH1, PLIN5, PMM2, PNOC, PODXL2, POMP, PON3, POU2AF1, PPCDC, PPHLN1, PPP1R15B, PPP1R2, PPP2R1B, PPT1, PRAM1, PRCP, PRDX4, PREB, PRKAB1, PRKACA, PRKAR1A, PRKCG, PRKCSH, PRMT2IP, PROK2, PRRC1, PRRC2C, PSAP, PSEN2, PSENEN, PSMA5, PSMA8, PSMB4, PSMD12, PSMD13, PSTPIP2, PTAFR, PTCRA, PTK2B, PTP4A2, PTP4A3, PTPN22, PTPN7, PTPRG, PTPRU, PXT1, QPCTL, RAB11FIP1, RAB11FIP4, RAB26, RAB27A, RAB39B, RAB43, RAC1, RAC2, RAI2, RARB, RASA4, RASEF, RASGRP1, RASSF6, RB1, RBM12, RBM22, RDH10, RERG, RFT1, RHBDD1, RILPL2, RIMS2, RIPK1, RIPK2, RNF128, RNF149, RNF157, RNF19B, RNGTT, RPIA, RPN1, RPN2, RPP25, RRBP1, RSPH4A, RTBDN, RYBP, S100Z, S1PR2, SAMD12, SAMSN1, SAR1A, SAR1B, SAT1, SCAMP5, SCARB2, SCG3, SCG5, SCPEP1, SCRN2, SDS, SEC11C, SEC22B, SEC23IP, SEC24A, SEC24D, SEC61A1, SEC63, SECTM1, SEL1L, SEL1L3, SEMA5B, SENP2, SERINC3, SERPINA1, SERPINB3, SERPINB9, SERPINI1, SEZ6L2, SFMBT1, SFMBT2, SFXN2, SFXN4, SH2B2, SH3RF1, SHBG, SHC1, SHROOM1, SIAE, SIDT1, SIGLEC11, SIGLEC14, SIL1, SIM2, SIPA1L1, SKAP2, SLAMF1, SLAMF7, SLC10A7, SLC12A6, SLC15A2, SLC16A10, SLC16A3, SLC17A9, SLC19A3, SLC1A1, SLC1A3, SLC20A1, SLC25A20, SLC25A41, SLC2A11, SLC30A7, SLC31A1, SLC33A1, SLC35A2, SLC35A3, SLC35B1, SLC35G1, SLC37A1, SLC39A11, SLC39A7, SLC39A8, SLC3A2, SLC45A4, SLC46A3, SLC47A1, SLC6A1, SLC7A7, SLC9A5, SLFN11, SLFNL1, SMARCD1, SMPDL3B, SNAI3, SNCA, SND1, SON, SOS2, SPAG4, SPAG6, SPANXN5, SPATS2, SPCS1, SPCS3, SPDEF, SPECC1, SPIC, SPP1, SPRED3, SPTY2D1, SRA1, SRGAP1, SRGN, SRP54, SRPK3, SRPRB, SRPX2, SRRM1, SSH2, SSR1, SSR2, SSR3, SSR4, ST6GAL1, ST8SIA4, STAC3, STAU1, STC1, STOM, STT3A, STX12, STX1A, STX5, STXBP2, STYK1, SULT1A1, SULT1C3, SUMF1, SUMF2, SUOX, SVIP, SYCP2L, SYTL3, SYTL5, SYVN1, TACC1, TAGAP, TAOK3, TAS1R1, TAS2R40, TATDN3, TBC1D13, TBC1D30, TBC1D9, TBCEL, TBXAS1, TCN1, TCN2, TCTN3, TEKT3, TESC, TEX14, TEX9, TGOLN2, THRAP3, TJP3, TLE4, TLR1, TLR2, TLR7, TM9SF2, TM9SF3, TMBIM6, TMCO4, TMED10, TMED5, TMED7, TMED9, TMEM135, TMEM144, TMEM150C, TMEM156, TMEM170B, TMEM192, TMEM198, TMEM205, TMEM214, TMEM39A, TMEM59, TMEM71, TMEM87B, TMTC2, TNFRSF17, TNFSF13, TOR1AIP2, TOR3A, TP53INP1, TPK1, TRAF6, TRAM1, TREM1, TRIB3, TRIM27, TSLIG3A, TSPAN13, TSPAN3, TSPAN31, TSPAN6, TSPAN7, TSPYL1, TTC17, TTC3, TUSC2, TUT1, TXNDC11, TXNDC12, TXNIP, TXNRD1, UAP1, UBA5, UBE2J1, UBE4A, UBOX5, UGGT2, UNC13A, UNC5CL, USP8, VAMP5, VAV1, VCP, VNN2, VOPP1, WBP11, WDR11, WDR64, WNT11, WNT5B, XBP1, XDH, XKR9, XPNPEP1, YARS2, YIPF1, YTHDF2, ZBP1, ZBTB38, ZC3H7A, ZFAND5, ZG16B, ZHX2, ZKSCAN2, ZNF124, ZNF200, ZNF215, ZNF217, ZNF274, ZNF275, ZNF296, ZNF326, ZNF331, ZNF382, ZNF460, ZNF530, ZNF618, ZSWIM6
Column: 12967_2024_5019_MOESM4_ESM.xlsx-GSE173078-Gene

Paper: PMC10943789
